Gene lists read by software from the paper's tables and supplementary files (Rummagene). Names were converted to human gene symbols, whatever the organism studied; row order is not kept.

Genes (8): APOC2, CD274, METTL3, NUSAP1, PIK3C3, PKM, RIGI, SOX9
Column: fimmu-17-1752934.nxml-Table_1-Target_protein

Paper: PMC12884833
